Paper: PMC7700735
Source: Rummagene, which extracts columns of genes from supplementary tables. Genes are given as human symbols even where the study used another organism, and not in the table's order.

Column: peerj-08-10418-s007.txt--id
Caption: The raw data to generate the volcano plot in Fig. 2A  Click here for additional data file
Genes (494): AATF ABL1 ACTR5 AKT1 ALKBH1 ALKBH2 ALKBH3 AP5S1 AP5Z1 APEX1 APEX2 APLF APTX ASCC3 ASF1A ASTE1 ATF2 ATM ATMIN ATR ATRIP ATRX ATXN3 AXIN2 BABAM1 BAP1 BARD1 BAX BAZ1B BCCIP BLM BRAP BRCA1 BRCA2 BRCC3 BRIP1 BTG2 BUB1 BUB1B CASP3 CCNA1 CCNA2 CCNB1 CCND1 CCNE1 CCNH CCNO CDC14B CDC25A CDC25B CDC25C CDC45 CDC6 CDH13 CDK1 CDK2 CDK4 CDK7 CDKN1A CDKN1B CDKN2A CDKN2D CEBPG CEP164 CEP170 CETN2 CHAF1A CHAF1B CHD1L CHD4 CHEK1 CHEK2 CHRNA4 CIB1 CINP CLSPN COPS5 CRB2 CREB1 CREBBP CRY1 CRY2 CSNK1D CSNK1E CUL4A CUL4B CYP19A1 CYP1A1 DAPK1 DBF4 DCLRE1A DCLRE1B DCLRE1C DDB1 DDB2 DDR1 DDX1 DEK DHX9 DMAP1 DMC1 DNA2 DOT1L DTL DTX3L DUSP3 DYRK2 E2F1 E2F2 E2F4 E2F6 EEPD1 EGFR EME1 EME2 ENDOV EP300 EPC2 ERBB2 ERCC1 ERCC2 ERCC3 ERCC4 ERCC5 ERCC6 ERCC6L2 ERCC8 ESCO1 ESCO2 ESR1 ETS1 EXO1 EXO5 EYA1 EYA2 EYA3 EYA4 FAN1 FANCA FANCB FANCC FANCD2 FANCE FANCF FANCG FANCI FANCL FANCM FBXO6 FEN1 FGF10 FHIT FIGN FIGNL1 FOS FOXM1 FTO FZR1 GADD45A GADD45G GEN1 GPS1 GSTP1 GTF2H1 GTF2H2 GTF2H2C GTF2H3 GTF2H4 GTF2H5 H2AC25 H2AX HDAC1 HDAC2 HELQ HERC2 HIC1 HINFP HMGB1 HMGB2 HUS1 HUS1B HUWE1 IFI16 IGF1 IGHMBP2 IKBKG INIP INO80 INO80D INO80E INTS3 IRS1 JMY JUN KAT5 KDM2A KIF22 KIN KPNA2 LIG1 LIG3 LIG4 MAD2L2 MBD4 MC1R MCM9 MCPH1 MDC1 MDM2 MDM4 MED17 MEIOB MEN1 MGME1 MGMT MLH1 MLH3 MMS19 MMS22L MNAT1 MORF4L1 MORF4L2 MPG MSH2 MSH3 MSH4 MSH5 MSH6 MTA1 MUS81 MUTYH MYC NABP1 NABP2 NBN NCOA6 NEIL1 NEIL2 NEIL3 NEK1 NEK11 NFKB1 NHEJ1 NINL NME1 NONO NSMCE1 NSMCE2 NTHL1 NUDT1 OGG1 OTUB1 PALB2 PARG PARP1 PARP2 PARP3 PARP4 PARP9 PARPBP PCNA PLK1 PLK3 PMS1 PMS2 PNKP POLA1 POLB POLD1 POLD2 POLD3 POLD4 POLDIP3 POLE POLE2 POLE3 POLE4 POLG POLG2 POLH POLI POLK POLL POLM POLN POLQ POLR2A POLR2B POLR2C POLR2D POLR2E POLR2F POLR2G POLR2H POLR2I POLR2J POLR2K POLR2L PPM1D PPP1CA PPP2R2A PPP2R5A PPP2R5B PPP2R5C PPP2R5D PPP2R5E PPP4C PPP4R2 PRKDC PRMT6 PRPF19 PSMD3 PTTG1 RAD1 RAD17 RAD18 RAD21 RAD23A RAD23B RAD50 RAD51 RAD51AP1 RAD51B RAD51C RAD51D RAD52 RAD54B RAD54L RAD9A RAD9B RASSF1 RB1 RBBP4 RBBP7 RBBP8 RBM14 RBX1 RDM1 REC8 RECQL RECQL4 RECQL5 RELA REV1 REV3L RFC1 RFC2 RFC3 RFC4 RFC5 RFWD3 RHNO1 RNASEH2A RNF168 RNF169 RNF8 RPA1 RPA2 RPA3 RPA4 RPAIN RPS27A RPS27L RPS3 RRM2B RTEL1 RUVBL1 RUVBL2 SETD2 SETMAR SETX SFPQ SFR1 SHPRH SIRT1 SIRT6 SLC30A9 SLX1A SLX4 SMAD2 SMAD3 SMAD4 SMAD7 SMARCA1 SMARCA2 SMARCA4 SMARCA5 SMARCAD1 SMARCB1 SMARCC2 SMARCD1 SMARCD2 SMC1A SMC2 SMC3 SMC4 SMC5 SMC6 SMG1 SMUG1 SMURF2 SOD1 SP1 SPATA22 SPIDR SPO11 SPP1 SPRTN SSRP1 STAT1 SUMO1 SUPT16H SWI5 SWSAP1 SYCP1 TAOK1 TAOK2 TAOK3 TCEA1 TDG TDP1 TDP2 TELO2 TERF1 TERF2 TERF2IP TEX12 TEX15 TICRR TMEM161A TNP1 TONSL TOP1 TOP2A TOP3A TOPBP1 TP53 TP53BP1 TP73 TREX1 TREX2 TRIP12 TRIP13 TTC5 TWIST1 TYMS UBA1 UBA52 UBB UBC UBE2A UBE2B UBE2D3 UBE2I UBE2N UBE2NL UBE2T UBE2U UBE2V2 UBE4B UHRF1 UIMC1 UNG UPF1 USP1 USP28 USP3 USP47 USP7 UVRAG UVSSA VCP WDR33 WDR48 WEE1 WRN WRNIP1 WWP1 WWP2 XAB2 XPA XPC XRCC1 XRCC2 XRCC3 XRCC4 XRCC5 XRCC6 YY1 ZBTB32 ZFYVE26 ZNF350 ZRANB3 ZSWIM7
